Paper: PMC11637431 (part 1 of 3)
Gene lists read by software from the paper's tables and supplementary files (Rummagene). Names were converted to human gene symbols, whatever the organism studied; row order is not kept.

Column: pbio.3002942.s011.xlsx-Proteomics_batch_1_raw-Unnamed_33
Genes (1542): MAVS, KRT1, WDR1, CHMP4B, CCDC47, SUB1, GM2A, LMAN2, CST3, HBB, CMPK1, DSC3, PSMD9, GSTM3, AP1S1, CKAP4, CDH1, KRT28, PRXL2A, PURA, PLGRKT, SCGB1D1, CTSF, PTBP1, GDA, SNAP23, NDUFA8, DHCR7, AGR3, CST6, USP5, LACTB, HSPA4, MRPS31, VIL1, CAB39, UGT2A3, GSDMA, CTNNA1, RTRAF, AK1, RPL3, GPD1, AKR1A1, EIF2S1, PDLIM5, LGALS7, PLPBP, STX7, KRT19, MAP4, ACADS, HSPA8, TUBB8, EPS8L2, MEP1B, SMPD3, RPS16, UQCRH, RPS11, PKLR, HKDC1, NUCLEOLIN, SNX3, DAG1, TMPRSS15, OPA1, CORO1A, PDZD11, HP, PSMA3, PHB2, MYO7B, SDHB, PCYT2, REEP5, ABHD3, ALYREF, PDCD4, HLA-C, TCP1, PRDX1, SH3BGRL3, CRYL1, ARPC1B, SLIRP, PKM, PLA1A, C1orf116, HNRNPU, MRPL39, CELA3A, MOGS, MRPL49, CAP1, UBE2V1, COPG1, ALDH2, KRT2, STT3A, EIF2S2, COPZ1, SEC24D, PCCA, IQSEC1, PPA2, RPL7A, ABHD14B, DIABLO, EIF4A2, CTTN, CSRP1, SNX2, KRT82, SEMG1, PSME1, UTS2, H1-5, SULT2A1, ATP5IF1, CACYBP, HACD3, ACOT13, CORO1B, CKMT1A, PEBP1, COL6A3, ACAT1, ARPC1A, TFAM, SULT1A2, HSP90AA1, ATP6V1E1, ISOC1, CAPZA1, MOGAT2, VAPB, RAB18, EPG5, PECR, HSPD1, DLD, ACTBL2, GATM, GRPEL1, RNASE7, EEF2, SSBP1, TGM2, ARL6IP5, TFG, TMED9, EHHADH, HNRNPM, NDUFA12, HSPA13, ACO2, PSMD13, TBXT, RPS18, SH3BGRL2, ENO1, SRP68, COQ9, KIF13B, PSMC6, PSMA6, CYP1A1, ADGRG7, ATP5MG, APOB, NCCRP1, PAPSS2, LPL, NDUFS6, KRT72, SLC13A2, FIS1, PPP1CC, FAM120A, NACA, PSMA2, DNAJC3, SEC24A, OPLAH, ANKS4B, EVPL, IYD, MMUT, PABPC1, ARFIP1, EHBP1L1, AOC1, CTNNA2, ARPC5, PKP1, PARP4, PSAP, WARS1, S100A7A, ASS1, LTA4H, CDHR2, OCIAD1, KPRP, CYP2S1, ATIC, PDLIM1, CRTAC1, YWHAG, CRISP3, EIF3K, CLTC, SNX9, KRT5, TPM4, LGALS3BP, FAM162A, BAIAP2L1, TM9SF3, RAP1A, DDRGK1, HBA1, PDE3B, ERLIN2, PDXDC1, PSMD12, KRT80, CIAO1, RPL7, RPL31, RPL5, AFG3L2, RMDN3, GOT2, GFPT1, ANXA6, RPS14, S100P, CHCHD3, DGAT1, CD74, ECHDC1, LPP, NUCB2, MRPS22, LPCAT3, RHOC, RALA, ALDH7A1, RBP2, AHCYL2, CTSS, MRPS17, RPL6, ECI1, MTARC2, USH1C, PSMA7, ABHD11, ANXA5, ATP1B1, RPS12, PDHA1, CYP3A5, DNAJC11, HTATIP2, SFPQ, TTC38, ALB, RPS21, SNX12, HSD17B10, SERPINB6, LCP1, GCN1, NDUFB7, REEP6, GSTO1, LYN, AQP10, PSMD11, PSMB3, TPD52, EIF3F, ORM1, CC2D1A, DHRS7, AKR1C3, ACTN1, IGFBP4, EIF3E, H1-0, YWHAQ, FLII, RAB10, FUCA1, RPS20, CAPNS1, MLEC, SERPINB4, TRIM25, GLA, YARS1, COTL1, SSRP1, ALDH9A1, SHMT2, AGMAT, PCK1, PPT1, SCO1, PPIA, DNPEP, FGB, BTD, FKBP3, TXNL1, SYNJ2BP, ACAD11, DLAT, RNASE4, POR, BLVRB, TMOD3, PLS1, TOM1, KRT7, HADHA, CRAT, MCCC2, CYP27A1, BAX, ARHGDIB, GSTP1, EIF3D, ACE, DCD, LRRC59, SPRR1A, SLC44A4, RHOA, HRNR, PRKAR2A, RAB5C, TECR, FARSA, BDH2, VILL, VPS4B, GMDS, APOA1, MPO, APOO, NDUFB10, RAB21, NANS, KHK, C1QBP, GBP1, PEPD, MYH9, SERPINB12, IDH3A, APPL2, P4HB, WFDC2, ABRACL, DDC, FASN, PRDX6, EEF1B2, SLC36A1, PBLD, TM9SF2, NSFL1C, UGT2B7, KATNAL2, MSMB, HMGCS2, INF2, RPN1, CNDP2, SPINK2, AP1G1, ANPEP, ARHGAP1, EPRS1, RPS13, OS9, CTSD, CTSB, UGGT1, STXBP2, ACOX2, COL1A2, SRC, DARS1, SLC25A13, PDIA3, NDUFA2, DNAJA2, A2ML1, TUBB, ACADVL, CCT2, HACL1, ABHD6, NDUFA13, RPS15A, HEBP1, ITLN1, LRRFIP1, ABCC2, MAPK1, MRPS23, COXFA4L3, PKP3, PPIB, KRT8, LSR, RETSAT, CES1, KTN1, CUX2, COPB2, EZR, DBI, CPOX, SLC2A5, PAFAH1B1, CAPZB, HIBADH, GLUL, HNMT, PDIA6, DECR1, SURF4, S100A16, HLA-DRA, FAHD1, MAPRE1, PPID, SH3BGRL, SULT1B1, FTL, PDCD6IP, NDUFB5, TMED4, TF, MMP2, SUMF2, CAND1, TIMP1, TMX2, PPL, AARS1, NUCB1, GGCT, MYO15B, GMPPA, FLNB, PSMA1, EHD1, SSR4, MYH14, SMIM24, MYO1C, TAGLN, RPS23, PLOD3, CORO2A, PSMB10, CHP1, VPS35, MRPS16, RPL27, DDOST, CES2, SDF4, ATP5F1C, ACTN4, FLG, LMNA, SLC25A10, CS, VWA5A, PGRMC2, ABHD12, HGD, VWA1, CIB1, KLC4, TARS1, H1-2, PRDX3, RPL4, DBNL, GZMA, TYMP, CD36, HNRNPK, GLO1, QNG1, BDH1, LDHB, IL37, LIPA, PCK2, RTCB, SCP2, FABP5, ADH4, IQGAP2, SFXN3, HARS1, ETF1, MSN, LRRC47, FKBP4, FBP2, RAB7A, ADH6, TMED2, TRAP1, VPS26A, RPL17, TAGLN2, EHD4, CLU, NPEPPS, RER1, CARMIL1, UBA1, AKR7A3, HSD17B4, ACADM, ZG16, CSTA, RPL22, ABCD3, LIPG, APOD, PDK4, PCMT1, HLA-DRB1, H3-7, PPA1, RAP1B, TIMM50, CASP3, HMGA1, SLPI, TOMM70, PSAPL1, COX7A2L, LGALS4, MRPL13, GGH, CRYZ, TRIM23, COQ5, MAT2A, SGPL1, CARS2, EIF6, ESPN, KRT85, PTPRH, FCGBP, ARPC4, NDUFS2, DAP, FAM3B, AGPAT2, AADAC, TWSG1, HSPB1, SLC3A1, IL1RAPL2, NDUFB4, CAST, RPS17, HNRNPA2B1, CAPG, IGFBP2, MATN2, CTSH, TREH, GNPDA1, UCHL3, IDH1, SLC27A4, UQCRB, SSR1, POF1B, ZZEF1, HAL, RPL36, ANKRD26, NAPA, MTTP, SLC5A1, RPL24, YWHAB, VTA1, B2M, TMED10, ANXA11, GOT1, DSP, BPHL, MRPL38, PSMB2, ALOX12B, SAR1B, SPTBN1, GNG12, PTGES2, NT5C3A, SERPINF2, SELENBP1, KALRN, SOD2, TALDO1, ARPC5L, ATP1A1, ANXA7, ME1, PIP, LDHA, RAB14, S100A8, CALR, PON2, ATP1B3, CLCA1, SLC2A2, PGAM1, SLC25A3, IARS2, RRBP1, MANBA, CLTB, LAMP2, PSMC1, BOLA2, CTNND1, PICALM, ATP5MF, MISP, ETHE1, ST14, MMGT1, LARS1, TIMM13, HACL2, ALDH1A1, ALDH3A2, SEC63, ATP5PF, FSCN1, CAPNS2, RPN2, LCN1, PYCARD, SNX1, COX4I1, APOA4, CASP14, CHP2, HSP90B1, ACSF3, ACP3, NDRG1, SLC25A11, APOC3, CASP7, RPL38, KRT6A, GPX1, VTN, SEMG2, ARG1, COASY, CAPN2, GALM, NDUFA10, ARCN1, ACTR1A, LACRT, ALAD, RAB2A, SLC25A5, MDH2, HEXA, TSG101, MGST1, NEU1, CPNE3, CBR1, RARS1, HIBCH, MTHFD1, RIDA, TRIM14, CTNNB1, IDE, TPP1, KRT36, ALDH18A1, SLC4A1, CPA4, GRHPR, APOL2, ARF4, HSPG2, MBOAT7, LYZ, CYP4F12, PRKCD, HPGD, PLCB3, UGDH, MAP2K2, DMBT1, RPL10A, MUC6, SEC11A, FAU, RPS5, UFL1, NDUFA6, MGST3, JUP, ABCG2, TUBB3, DPP4, DSG2, UQCR10, NDUFV1, PATE1, PFKM, CNPY2, MME, MUC2, TOLLIP, TKFC, HSPA5, PDIA4, TLN1, PGC, EEF1G, XPNPEP2, SEC31A, PSMD14, MYO5B, VCP, A2M, CANX, SLC28A2, NCLN, NARS1, PSMD6, SLC4A2, KRT78, SBDS, SLC46A1, CRK, SERBP1, KGD4, ALDH6A1, PDCD10, PLS3, CPT2, HYOU1, NDRG2, EPS8, GNA13, CDHR5, RB1CC1, LGALSL, QSOX1, ACAA1, ACSL1, KARS1, REG3A, ATP6V1A, KRT10, MYO1D, ACSF2, DNAJA1, KPNB1, ACO1, TPI1, FERMT3, SDR9C7, ATP5F1D, AGR2, SDHA, RPL8, CCT3, IST1, EML4, AK3, S100A14, PLBD1, PACSIN2, VPS36, S100A7, TPM3, GSN, ATP5MK, ACP1, RPL32, GFM1, CRABP2, FDPS, NDUFB6, CLPP, KRT6B, HDGF, ABAT, GPX4, PAK1, RPL15, CAMK2D, GALE, UMPS, SPR, DEFA6, IMMT, ACTR3, STIP1, HSP90AB1, SPRR1B, RPS25, PKP2, RPS3A, OSBP, NEU2, SUCLG1, IQGAP1, PYGB, DLG1, COX20, DNAJB11, REG4, EPHX2, CPZ, CISD2, RTN4, PSMD2, VNN1, COX7A2, DNAJB9, TXNDC17, DISP1, NDUFB9, EDDM3A, MAPK3, SERPINA3, PPP1CB, PSMC5, ATP5F1A, NLRP6, RPL19, DCTN2, EPHX1, FAM3C, SIL1, PRODH, GPD1L, RPL14, GNA11, TOMM20, ADH5, GMPR2, CLIC1, EIF3B, ANXA1, KRT4, MPST, GSK3A, ITGB1, CROCC, PGAM5, UBA5, TAP1, ACY1, CDSN, ATP5ME, VASP, MRPS14, APOH, RPS8, EPPK1, GPT, OLA1, HEPH, PRKAR1A, ATP5PO, MRPL37, DSG1, EDDM3B, PTPA, NDUFA5, IMPA2, MTDH, CEACAM1, AZGP1, FH, PTGES3, MYL6, COL6A1, AHNAK, MPC2, EML1, DBT, COXFA4, SLC25A24, RPL29, XRCC6, H4C1, GLB1, ALPI, SULT1A1, VCL, PRSS3, CDC37, CTSZ, HNRNPL, LMO7, SPTAN1, DERA, KRT77, PGK1, MTCH2, MGAM, COL1A1, IL36G, SFN, NNT, PLEC, SEPTIN7, PSMB6, FARSB, ARHGDIA, DSTN, FABP1, DPM1, DYNC1H1, MPP1, CCT8, RPL21, SHMT1, FTH1, AFDN, LCT, SSR3, AGPAT3, SUCLA2, HEXB, ACTG1, ACBD5, LAMB2, NAP1L4, SEC24C, IFT172, AP1B1, COPA, CPE, SERPINA12, DNM1L, RAB1B, TST, IARS1, GET3, HDHD3, YWHAH, GPD2, COX6B1, HSD17B8, ACP7, PRDX4, FBP1, RAB5A, RPL35, RAB1A, ACSS2, ANXA4, RPL9, TMEM33, PLD3, PSMB4, NPC2, ADA, SACM1L, ASL, LCN2, ABCD1, HNRNPA3, ITGA6, SYNCRIP, HNRNPD, SEC13, RPS4X, AK2, SERPINH1, TXN, CBLC, GSDMB, GLRX3, STX3, PFKFB2, ARF6, MT-ND4, ATP13A1, PSMD4, SRSF3, CYB5B, PFKL, COA3, EEF1D, SERPINA1, S100A9, EIF4A1, GPI, CALML5, AASDH, DDAH1, DLST, MEP1A, ACTR2, SCFD1, NHERF1, F11R, QDPR, ASAH1, RAB5B, COPE, AHCY, PSMD1, NDUFS8, XDH, FDX1, CASP6, DEFA5, HIGD1A, TUBA1C, HLA-B, RAN, EIF3L, LIMA1, TIMM44, HSD17B2, UGT1A10, TGM4, LRPPRC, AIMP1, VIM, NDUFA7, ILF2, KRT79, HSPA2, SCCPDH, CLTA, KRT23, MAOA, FN1, STOML2, ZG16B, SUCLG2, TPM1, YWHAE, ASPRV1, SCIN, H1-4, RNASET2, CERS2, KRT20, AKR1D1, UGP2, UBE2V2, OGDH, ECM1, SFXN1, STAT1, NDUFV2, CCDC25, RPL28, HMOX1, NAPRT, MCU, HSDL2, LAMP1, UQCRQ, PSMA5, CLYBL, MRPL12, FGA, KLK10, AKAP4, DYNC1LI2, SCPEP1, COX6C, UQCRC1, ACSL5, RPS7, DPP3, KRT14, GAS6, CRISP1, CCT7, SERPINA5, CCT5, ANO10, S100A11, RACK1, CROT, LAP3, PTMA, TPT1, AHCYL1, LIMS1, NSDHL, EFHD2, AIFM1, HDLBP, SORD, RPL34, RAD23B, ARPC2, LUM, SBSN, SLC25A15, CGN, GDI2, GANAB, LUZP1, CMBL, CD2AP, SNX6, GAPDH, RPL23, KLK7, MVP, RNPEP, COX5A, COX5B, PI3, ERAP2, GMPPB, MYO6, APEH, LMNB1, SLC25A20, MYO1A, SH3BP1, AIMP2, ERGIC1, NDUFA11, ARF5, PCBP1, SDF2L1, NDUFA9, KRT17, HLA-DRB5, RPL35A, RAB25, SLC3A2, NIPSNAP1, KRT16, GSS, GSTA1, HSD17B11, TJP2, PAICS, ACADSB, ABCB1, SRSF7, ACTB, ETFB, SNRPD2, TGM3, ATP5PD, PGM1, PDLIM2, RPS6, DHRS11, HMGCL, CAPZA2, RMDN1, KIF5B, STT3B, C3, CPS1, PNLIP, OAT, ALDOC, FAM114A1, COL18A1, FAHD2A, FOLH1, NPM1, PSMC2, ACAD9, EIF4H, PDHB, ITGB4, DHRS1, CFL1, COMTD1, LGALS3, KIF21B, RPL30, SEC23A, CYB5A, CALML3, PSMD3, S100A10, ENTPD5, ATP5PB, ADD3, GAA, IDH2, ECI2, XRCC5, PIGR, RPS28, FKBP2, PHB1, HADHB, RHOG, LMNTD1, UQCRC2, ITGA3, PYM1, CTSA, ATP5F1B, LMAN1, ENPP7, EIF3G, TUBA4A, NT5E, HECTD3, CTSC, CASK, PTGR1, NAMPT, TAP2, CYC1, ATP2B1, TGFBI, ENPEP, SELENOI, HSPE1, ACLY, CDC42, SEC22B, RALB, PGRMC1, PRRC1, DHX9, NDUFS4, CHD3, ENDOD1, PRR4, PGLS, GLTP, SYNE2, GLS, PPP2R2A, MYO18A, ERP44, GNAS, GIPC2, KLK3, VAPA, SERPINB8, CPQ, KRT18, ETFDH, RPS6KA3, VDAC1, VDAC2, TMT1A, MDH1, PLOD1, SQOR, PAK2, GPA33, LONP1, GPX3, ACOT8, SCARB1, NDUFS3, OSTC, KRT9, COL12A1, LXN, PNP, PGD, RPS9, OTC, AKR1B10, ATP2A2, FLNA, SERPINC1, OCIAD2, CCDC6, CAT, PSMB1, GALK1, CYB5R3, RPL10, EBP, PSMB5, RPS3, NDUFB11, NSF, RAB8A, S100A6, HPX, RPS6KA1, SERPINB13, ATAD3A, MACROH2A1, PSMC3, TKT, TJP1, FLG2, CISD1, TUBA1B, SERPINB3, LETM1, IDH3B, RNH1, ERH, PSMB8, ALDOB, NIBAN2, SAMM50, ECH1, TPD52L2, MT-CO2, PPCS, RPL11, ASAH2, SLC6A19, GLOD4, HSD11B2, BLMH, AGA, MAP7, ST8SIA4, PSMC4, PSMB9, GBA1, AKR7A2, LAD1, ACAD8, PPP2R1A, DDX1, MRPL15, SELENOF, TREX2, SRI, SI, OAF, PC, DSC1, YWHAZ, PATE2, PPP1R7, IVD, NDUFS7, PSMD7, ARL8B, CTSV, ERO1A, CYP2C9, CAPN1, COPB1, SCARB2, JCHAIN, PRDX2, ECHS1, ACSS1, ANK3, USO1, FAR1, TACO1, GSR, ANXA13, TWF1, PLEKHA7, ERAP1, TXNDC5, PSME2, DPEP1, RPL13, RPL27A, CPT1A, LTF, CORO1C, ME2, TJP3, MAN2A1, CYCS, VARS1, CLUH, MAT2B, ERP29, SLC67A1, CCT4, ETFA, CCT6A, WASF2, MGST2, DAP3, TNC, TGM1, PCCB, LY6D, GSTK1, ALDOA, SLC25A1, SERPINB5, KRT75, TUFM, EPCAM, PPP1CA, LASP1, ALDH5A1, PSMA4, SEPTIN9, NQO1, SERPINB1, RPL18A, PAEP, SPATA7, BCAP31, GMFB, P4HA3, ACE2, PA2G4, ARPC3, MRPS7, CALD1, SEC61B, CASP1, GPX2, UGGT2, SEC14L2, PRDX5, HMOX2, ALDH16A1, HADH, RPS19, PBDC1, PARK7, RPSA, SOD1, TMT1B, PFKP, GNB2, EPB41L3, UBE2L3, CLIC5, CTSL, CSTB, HLA-A, TSPAN8, RPLP2, SRPRB, GNB1, NDUFS5, NDUFB3, MRPL1, DYNC1I2, HBD, ARL1, MUCL1, ACP2, RPS2, ADD1, RPS24, MT-ATP6, NDRG3, FKBP8, ACOX1, ANP32A, DSC2, SRP14, SND1, GDPD3, MRPL28, OTUB1, RPL18, ACAA2, HSPA9, RPL12, TMPO, SHPK, HSD17B12, PCYOX1, CNN3, RPL23A, FMO5, AP2B1, COL6A2, CDH17, COMT, APMAP, IDH3G, ACOT11, TTN, XPNPEP1, CST4, CA2, PDCD6, PRKCSH, PBXIP1, MUC16, PFN1, TMED7, MAOB, FABP2, DPYSL2, GSTT1, NDUFS1, MUC13, EPS8L3, S100A2, EIF3A, TIMP2, FGG, VDAC3, RBM47, GHITM, PLIN3

Column: pbio.3002942.s011.xlsx-Proteomics_batch_2_raw-Unnamed_22
Genes (1147): PSMC5, CCT5, SGPL1, PRKAG1, CSRP1, GSDMA, MAOA, RPLP2, NLRP6, DHRS11, RPS16, MYO1C, SRP68, XPNPEP1, RPL35A, GOT2, MGST2, HSPA9, CRAT, PSMB4, ELMOD2, PPP2R1A, KATNAL2, VAPB, EEF1D, RPL34, PKP1, CRYZ, ADD1, TFG, TKT, H1-0, GPI, SLC6A19, APRT, GFPT1, LGALS4, BAZ1A, GPT, ATP1A1, TRAP1, CBR4, ARL8B, NDUFA10, RPL22, MPDU1, SLC39A14, ETFB, RPL13, PLS3, DHCR7, XRCC5, EHD1, ATP5PO, ME1, UBE2K, PYCARD, PSME2, GOT1, LYPLAL1, MYH9, BDH2, GBA3, RPS18, SBDS, SEC14L2, GNA11, CPNE3, GAPDH, SERPINB6, GPD1L, SHMT1, AHCYL1, CDSN, UTS2, SBSN, PTMA, DNAJC3, PFKP, EEF1E1, GDA, TJP2, AKR7A2, ASL, RPL9, RPL12, SERPINB1, DBNL, CISD2, COL3A1, SND1, MAPK3, HSP90B1, ZNF282, OXSR1, ENO1, EMD, GHITM, COL6A3, APOD, ABCE1, RPS14, TPP1, ATP6V1B2, APOL2, YBX1, ERAP1, GRHPR, HECTD3, CASP1, SST, KPNB1, CYP27A1, PHB1, FLNB, EPS8L3, LRPPRC, RPS19, ABHD6, ACADVL, C1orf116, EMC2, DDC, SULT1B1, MYO1F, HMGCS2, PDHB, INF2, EPS8L2, CSK, GPA33, OGDH, ETHE1, SUCLG1, HLA-B, ACBD5, TGM1, TUFM, ADSL, CAMK2D, CLIC5, F11R, KRT6B, MYO1A, RPL3, ALB, PEBP1, S100A11, MT-CO3, SLC25A24, LACRT, TOMM70, MT-ND4, GET3, SCPEP1, MTARC2, NDUFS8, SUCLA2, CHMP1B, PDGFRB, GANAB, NCKAP1, HNRNPK, ADH5, ALDH1A1, AGPAT2, KRT80, ATP1B1, UGDH, NDRG1, HDLBP, CAPN1, KIF5B, ITPR3, FMO5, AHNAK, CRACR2A, CLTB, MVP, CTNNA1, ATP5ME, ARPC1B, RUVBL2, HTATIP2, NHERF1, PFN2, TALDO1, USP9X, KALRN, RPS15A, LMNA, SURF4, VCL, LDHB, SUGT1, PRDX1, EEA1, FH, AKR1B10, RPL14, PSMB3, CPS1, COL6A2, PPP1R10, KRT77, EIF4A3, LMO7, TSPO, S100A14, NDUFS3, RPL27A, TAP2, SFXN3, CCT3, PDZK1, LRRFIP1, PSMC1, CYBRD1, CCT7, LUZP1, PGD, AKR1D1, SPTBN1, PPID, TJP1, RPS6KA3, SMPD3, RARS1, BLMH, AP1S1, DYNC1H1, TLN1, ABHD14B, ATP5F1D, TSPAN8, RAB14, POR, SLC5A4, ACE, RTCB, KRT19, AP3B1, PNP, GSS, ACTB, APMAP, RPS11, DECR1, TGM3, RPS24, RPS3, GSN, FARSA, H4C1, PSMB8, EFHD2, DDAH2, ATP5PB, CKAP4, ACSS1, DAD1, SPR, DPYSL2, SLC39A4, PRKAR2A, IDH3A, SSR3, BAX, UGT2A3, STIP1, PURA, NPM1, ENTPD5, CDC37, LETM1, NDUFB7, CHMP4B, ITGB4, AZGP1, ELOVL1, HMOX1, MEP1A, CRYL1, EIF2S1, CYP3A4, SCARB2, RPL27, CGN, ARPC2, AIMP1, OPA1, EIF4H, ALDH3A2, KPRP, NDUFV1, ACADS, BRI3BP, APPL2, ECI1, PDHX, PLGRKT, ANKS4B, PA2G4, ALDH18A1, CDHR5, DAB1, RRBP1, C6orf132, STAT1, CORO1A, CLCA1, HBA1, OLA1, ACO1, SNAP23, ABHD11, PPP1CC, NPEPPS, NSF, CAPZA1, SCFD1, HSPE1, ECM1, HSPD1, CAPG, BCAP31, CYSTM1, UBA7, RPL11, S100A16, DSG2, IST1, HACL2, LRRC59, TMT1A, CLIC1, SLC67A1, MPST, REEP5, PRXL2A, ST14, ARFIP1, LAD1, DHRS7, ZZEF1, AFDN, GIP, ACO2, CMPK1, CTSD, NAPA, NDUFS1, EIF3E, FLII, PGM1, GNB1, ALDH7A1, ARPC5, KRT5, AKR1A1, HSD17B2, OSBP, PRKCSH, YWHAZ, PLCB3, RALY, AADAC, CD2AP, RTN1, ACTR2, NNT, ANXA13, CLYBL, MAP2K2, CDHR2, DDI2, PTGR1, GDI2, RAB2A, TCP1, NDUFA12, CORO1C, LMF2, GAK, GLS, DDX3X, RPS20, ANXA7, ALDH2, TOM1L1, MLEC, HBD, CCT4, RPL35, PDLIM5, CAMSAP3, PCYOX1, EZR, DSTN, CAND1, VNN1, RPL29, IMMT, PDCD4, CLTC, CASP14, MPP1, RMDN3, ARF5, ARHGAP18, PDLIM2, SLC44A4, COQ7, FDXR, MEP1B, MICAL1, NCLN, MTHFD1, FAM120A, TOR1AIP2, APOA4, EPCAM, PSMB10, RPL23, LMNB2, CAB39, RAB1B, ADGRG7, KRT20, DPP4, SLC37A4, CYC1, ANXA5, CSTA, LGALS3, HRNR, HKDC1, UBA1, ACOT11, EPPK1, SQOR, USO1, SH3BP1, MRPS7, SERPINA1, SERPINB5, SNX1, AP1B1, PRKG2, EEF1G, CST6, CARMIL1, MRPS22, MRPL37, TBL2, HSD11B2, VPS35, CYP2S1, CAST, FABP2, MYL6, PSMA6, CORO1B, UGT2B17, NAPRT, GMDS, ADA, SEC24C, ATP5F1A, TBXT, RPS5, VPS26A, MYH14, KRT6A, PLEC, COQ9, RPSA, ANPEP, COL1A1, HDGF, TECR, SHMT2, NDUFB10, HADHA, PSMA3, SACM1L, FDX1, TIMM44, PSME1, YWHAQ, RPL17, SRI, RAB10, SH3BGRL3, PTPN6, BABAM1, SLC39A11, EEF2, SCO1, JUP, LCN1, LPCAT3, C1QBP, LCT, RAB6A, PAK1, RPL6, MUC13, PSMD3, VCP, SLC25A5, MRPL19, EEF1B2, RAB8A, GM2A, CLDN3, MTDH, KRT8, RPS3A, DYNC1LI1, FKBP4, RPL31, CS, CTSZ, CAPZA2, SFN, PACSIN2, RPN2, SLC25A20, JCHAIN, PHB2, SNX6, MYO15B, GSR, KLC4, RAB1A, PCK2, DHRS1, COASY, ETFA, SLC27A2, TTC38, LARS1, MAOB, TES, DCTN1, HNRNPA1, TMEM120A, TWF1, SEC24A, CASP3, LTA4H, ADRM1, NSFL1C, SEC31A, HEXB, ALDOA, RTN4, CHCHD3, RAB21, RPL28, SERPINB12, ARCN1, KRT16, CDC50B, DPEP1, SDHB, DSC2, HADHB, GATM, RAB7A, GGCT, PYM1, DSP, CYCS, PFKFB2, ACP1, SEC16B, ME2, ACTG1, PDCD6IP, TUBA4A, PKP2, MAP4, STT3A, PRDX5, MRPL47, SRP19, MAPK1, ATP5MF, SLC5A1, CLRN3, COX4I1, NWD2, UGP2, NAMPT, PSMD12, MUC2, SUCLG2, EHHADH, HACL1, BPHL, EIF4B, SNX3, DDRGK1, RPS6, KARS1, CIB1, UFM1, SPIN4, YWHAE, PSMA7, ALG5, KRT18, ABCF1, PSMD2, TMED10, EIF6, SCP2, DSC1, AARS1, FLNC, PGK1, SFXN5, HLA-DRA, RPS8, PSMA4, YWHAB, MYO1E, IDH3B, APOB, ALDH5A1, MYH7B, AKR7A3, HSPH1, BLVRB, ALOX12B, CPT2, HYOU1, MYO1D, CPA4, CD47, RPS7, SEPTIN9, PGRMC1, MYO5B, ESD, PSMD14, LMAN2, RAD23B, YKT6, PPP1CB, RER1, CSNK1A1, ACSF3, SPAG9, ACSL5, HSD17B10, PSMB7, MGST3, IDH2, SSBP1, ARHGDIA, RAB35, STXBP2, HSPB1, ISOC1, EIF3B, TRIM25, ERLIN1, PEPD, SLC3A1, GSDMD, CBR1, SI, ANXA11, SORD, PDIA6, TMEM33, AOC1, FLG2, AGR2, GBA1, HSDL2, TMEM236, PRDX3, COX5A, IQGAP2, ATP5F1B, IVD, ALPI, TMED9, VILL, CMBL, COXFA4, CYP2J2, RPL19, STOML2, FASN, NAALADL1, LACTB2, ABCG2, LMAN1, SPCS2, EIF3L, HADH, GMPPA, TXNDC17, NDUFV2, COL6A1, ABAT, RNH1, ALDH6A1, PSMA1, CRACD, DSG1, SYNJ2BP, HMGCL, RABL3, CALML5, TKFC, SELENOS, PPA2, MOGAT2, GRB2, DIAPH1, EXOC5, HSD17B8, TMED4, PECR, DPP3, EPHX1, RACK1, LRRC47, VDAC1, LGALS7, SMIM24, VAPA, KRT10, APOA1, ARG1, DGAT1, PSMB6, SLC25A10, POF1B, ABCD3, PCCA, HNRNPM, SH3GL1, SCAMP2, RPL8, PARP4, FLG, SLC25A11, RAN, DNAJA2, EHBP1L1, NDUFA7, PXMP2, BCAS1, PSMD13, LAP3, AK2, ZMPSTE24, CFL1, PSMD9, OTC, DYNC1LI2, H1-5, TARS1, ASPH, TMOD3, PRDX2, AP3D1, CLPTM1, SLC25A1, KRT1, LRBA, HBB, PSMB1, PGRMC2, HEBP1, OCIAD1, AIFM1, CNN3, KRT23, CES2, MDH1, NPTN, ARF4, MT-CO2, TPP2, YWHAH, PKLR, AFG3L2, PDIA3, ZG16, PIP4K2C, SFXN1, MATR3, SLC2A5, HDHD5, HIBADH, MICALL2, APOO, CYP4F12, CACYBP, ATP6V1A, PMPCA, DECR2, XDH, SNX2, KHK, CDH17, PCCB, PKP3, SLC13A2, LTF, ACADM, YARS1, ECH1, SHPK, PSMD1, GLOD4, UQCRQ, NDUFS7, ARHGAP1, PDLIM1, CDC42, PSMC6, ARHGAP17, QDPR, PBLD, RAB5B, CALD1, HEPH, RPS21, HLA-DRB1, PRKAA1, HSP90AA1, SLC3A2, NDUFS6, ACLY, ACAA1, TEX264, S100A6, RAB18, CAP1, LAMP1, HNRNPD, RPL7, MAP7, MISP, CYB5A, KRT2, PICALM, ANK3, PAPSS2, GRPEL1, DLD, NAP1L4, COPA, NUCB1, PFN1, MME, GSTO1, SEC23A, UBA6, NACA, ABCB1, COPG1, CAT, CCT2, FBP1, KRT78, KRT14, ANXA4, UFL1, SOD1, ACADSB, FARSB, G3BP2, RPL23A, SLC25A3, RPL24, FABP1, BAIAP2L1, XPNPEP2, PDAP1, CNDP2, PPIB, MCCC1, RPS9, ALDH9A1, UGT1A10, PFKL, PMPCB, CDH1, ACTN4, PSMD11, RPS25, SLC46A1, EIF3H, DLST, CNPY2, CANX, NME1, DNPEP, STK24, CALR, PAICS, ACE2, CCT8, WDR1, CLTA, ARHGEF16, AHCY, CTNNB1, SRPRB, GSTK1, MGAM, PTGES2, SEC13, COPB2, PCK1, PCBP2, ANKRD35, SCIN, MDH2, MTCH2, KIF13B, RPL7A, TMX1, PSMD4, HSPA5, MAVS, TPM4, STX7, MUC19, PLS1, PSMB9, ACOX1, CTTN, EPHX2, AGL, PEX11B, RPL4, PGAM5, ECHS1, P4HB, SEC24D, JAGN1, ATP13A1, FAU, TPD52, TTLL11, COPB1, NXF1, TST, GPD1, FBP2, ZC3HAV1, SLC25A15, CYP4F2, DNAJC11, PARK7, USP5, HIP1R, LASP1, MAPRE1, HMGN1, DCD, LIMA1, NDUFA9, PDHA1, VDAC2, DDOST, LYZ, CA2, GBP1, ASAH2, SULT2A1, SSR1, USH1C, LDHA, RPN1, ATP5MG, CAPNS1, ACSS2, HSD17B4, CAPZB, PCBP1, ERP44, SERBP1, MBOAT7, RNPEP, DYNC1I2, VIM, HPGD, SEC61B, IDH1, COTL1, HSD17B12, HLA-C, AK1, RAB5C, GNAS, REEP6, SLC27A4, PCMT1, MMUT, CISD1, COPZ1, PRDX4, AGMAT, ABCD1, RAB5A, SPTAN1, PLIN3, TXN, RPL18A, CIAPIN1, TRAM1, COL1A2, NDUFB3, QNG1, ERP29, USE1, SEPTIN11, UGGT1, ECI2, TAP1, SEC22B, UQCRC1, NIBAN2, ATP5PD, SYNGR2, PIGR, SDHA, MOGS, TJP3, BDH1, CPT1A, DARS1, KRT17, SLC25A13, ETFDH, MRPL1, AK3, SERPINB8, PKM, ATP5F1C, ASS1, AP2B1, VIL1, HNRNPA2B1, IQGAP1, FIS1, EPRS1, ATIC, SLIRP, CCDC6, EIF3G, HACD3, DNAJA1, RPL18, ERLIN2, ACAT1, MYO7B, EPB41L3, CKMT1A, LONP1, VASP, GPHN, RPS4X, SRC, EPS8, PSMA5, OAT, CTNND1, PRODH, BLTP2, HIGD1A, NHLRC2, ALDH16A1, TAGLN2, PSMC2, EML4, FCGBP, MTTP, TGM2, CTSA, CENPU, ACAA2, KRT9, RPS13, SLC15A1, MYO6, FAM3B, TMT1B, YWHAG, PDIA4, ADH4, PCYT2, ACAD9, RBP2, FDPS, SNRPB2, RPS2, KRTCAP2, FKBP3, KTN1, UQCRC2, MIA3, SERPINA3, B2M, GALK1, DAP3, GALM, APEH, PPIA, CHMP2A, ENPEP, AP1G1, GZMA, ARPC4, TPD52L2, SDSL, FAM3C, HMOX2, DHRS4, ACY1, PSMB2, CLINT1, S100A9, FABP5, GPD2, HSD17B11, RETSAT, ALDOB, LMNB1, OTUB1, CYB5R3, PSMA2, VARS1, ACTBL2, CASP7

Column: pbio.3002942.s013.xlsx-Fig_S1F-gene
Genes (10): APOB, PIGR, MYH14, APOA4, ACTB, NET1, CDH1, DSP, CPS1, SLC5A1
